Gene lists read by software from the paper's tables and supplementary files (Rummagene). Names were converted to human gene symbols, whatever the organism studied; row order is not kept.

Genes (6): CD5 CD4 CKAP2 PAF1 CTCFL LUZP4
Column: cn4c00493.nxml-Table_1-code

Paper: PMC11587505
